Gene lists read by software from the paper's tables and supplementary files (Rummagene). Names were converted to human gene symbols, whatever the organism studied; row order is not kept.

Genes (18): APELA CCL2 CCN2 CCR7 CD163 CD200R1 CD44 CD47 CD68 CYBB IL10 IL13 IL6 LIPA MMP9 P2RX7 SIRPA TIMP1
Column: fbioe-07-00087.nxml--Symbol
Caption: are coding for proteins related to cell phenotype, tissue deposition, remodeling and cell fusion (**Table 3**)  Genes and proteins analyzed via qPCR and Multiplex ELISACD68MCP-1CCR7IFN-γTNF-αIL-6CD200R1CD206 (MRC-1)CD163IL-10IL-13TGFβ1MMP-9MMP-1TIMP-1PDGF-BBbFGFCTGFELANOX2NFκβLIPACD44CD47SIRPAP2RX7

Paper: PMC6497794
